Source: Rummagene, which extracts columns of genes from supplementary tables. Genes are given as human symbols even where the study used another organism, and not in the table's order.

Genes (116): ACP5, ADAM8, ADRA2A, AIM2, ANGPT1, APOA1, ARF6, ARFGEF2, ARHGEF2, ARRB2, ATP1B1, AZU1, C2CD4B, CALM1, CALM2, CALM3, CARD8, CARD9, CASP1, CASP5, CCL19, CCL2, CCR2, CCR7, CD14, CD2, CD36, CD86, CDC42, CLU, COL11A1, CYBA, DCN, DIO2, ERRFI1, EZR, F2R, FADD, FCER1G, FGFR1, FOXP1, GHRL, GHSR, GPX2, GSDMD, GSTP1, HAVCR2, HDAC2, HLA-E, HMGB1, HSPB1, IFI16, IFNAR1, IFNG, IL12B, IL23A, ISL1, JAK2, JUNB, LBP, LGALS9, LY96, MAPKAPK2, MAVS, MEFV, NFATC4, NLRP1, NLRP12, NLRP2, NLRP3, NOD1, NOD2, NRP1, NUCLEOLIN, P2RX7, PANX1, PF4, PFKP, PIK3R1, PML, PPP2R2B, PTAFR, PTPRO, PYCARD, PYDC1, PYDC2, RAC1, RASGRP1, RIPK1, RIPK2, S1PR3, SMAD3, SPHK1, SPN, SPON2, THBS1, TICAM1, TIRAP, TLR1, TLR2, TLR3, TLR4, TLR9, TNFAIP3, TNFRSF8, TRAF1, TRAF2, TRAF3, TRAF4, TRAF5, TRAF6, TRIM16, TWIST1, WNT5A, ZBTB20, ZC3H12A
Column: 41467_2019_12576_MOESM3_ESM.xlsx-Supplementary_data_2-Supplementary_Data_2_Significant_pathways_and_associated_genes_identified_in_MAGMA_gene-set_analyses
Caption: in the context of pathways and found four significant, Bonferroni-corrected gene sets (Supplementary Data **2**)  Dataset 2

Paper: PMC6783435
